Paper: PMC7039152
Source: Rummagene, which extracts columns of genes from supplementary tables. Genes are given as human symbols even where the study used another organism, and not in the table's order.

Column: ol-19-03-1906.nxml--Unnamed_0
Caption: risk factors, including stage, grade, age, lymph node status, peritoneal cytology and histological subtype (**Table II**)  Multivariate Cox regression analysis of prognostic factors for overall survival and relapse-free survivalPrognostic variablesIndividual genesCDONL1CAMPCDH9PCDHB1BCAMMUC15IGSF9BITGALCEACAM21IGSF6Six-gene signatureAll 6 genes < cut-off value1 gene > cut-off value2–3 genes > cut-off value4–6 genes > cut-off value
Genes (10): IGSF9B, L1CAM, MUC15, PCDH9, ITGAL, CDON, PCDHB1, CEACAM21, IGSF6, BCAM
